Paper: PMC4440042
Source: Rummagene, which extracts columns of genes from supplementary tables. Genes are given as human symbols even where the study used another organism, and not in the table's order.

Column: v1.xml-Table_1-Gene
Genes (5): GATA3, IL13, IL17A, IL17F, IL4
